Paper: PMC6923947
Source: Rummagene, which extracts columns of genes from supplementary tables. Genes are given as human symbols even where the study used another organism, and not in the table's order.

Column: ol-19-01-0069.nxml--Gene
Caption: (14), with gene correlation values >0.50. A total of twelve co-expressed genes were found (**Table III**)  DC-SIGNR co-expression genes with the cut-off for selection defined as an appearance in four datasetsCETPCLEC1BCRHBPDNASE1L3ECM1GPM6AMARCOMT1EMT1FMT1HMT1XVIPR1
Genes (12): MT1E, MARCO, MT1X, MT1F, CRHBP, DNASE1L3, ECM1, CETP, GPM6A, MT1H, VIPR1, CLEC1B
